Source: Rummagene, which extracts columns of genes from supplementary tables. Genes are given as human symbols even where the study used another organism, and not in the table's order.

Genes (2021): AAMP AAR2 AARS1 AARSD1 AASDHPPT ABCB10 ABCE1 ABCF2 ABHD12 ABHD17A ABHD4 ABITRAM ACAD9 ACBD3 ACBD6 ACOX1 ACP1 ACTG1 ACTN4 ACTR1A ACTR1B ACTR2 ACTR3 ADD1 ADH5 ADI1 ADIPOR1 ADIPOR2 ADO ADRM1 ADSS2 AFF4 AFG3L2 AGFG1 AGGF1 AGPAT1 AGPAT3 AHCY AHCYL1 AHSA1 AIDA AIP AK2 AK3 AKAP10 AKIRIN1 AKIRIN2 AKR7A2 AKT1 AKT2 ALDH9A1 ALKBH5 ALKBH7 AMFR ANAPC11 ANAPC13 ANAPC2 ANKFY1 ANKLE2 ANKRD10 ANKRD40 ANKRD52 ANKS1A ANP32B ANXA11 AP1G1 AP2A1 AP2A2 AP2M1 AP2S1 AP3M1 AP3S2 APEH APH1A API5 APPL1 APRT ARAF ARCN1 ARF1 ARF3 ARF4 ARF5 ARFGAP2 ARFGAP3 ARFGEF2 ARHGAP1 ARHGAP35 ARHGDIA ARID1A ARIH2 ARL1 ARL14EP ARL2 ARL2BP ARL5A ARL6IP1 ARL6IP5 ARL8A ARL8B ARLN ARMC1 ARNT ARPC1A ARPC2 ARPC3 ARPP19 ASH1L ASNSD1 ASPSCR1 ASXL1 ATE1 ATF4 ATF6 ATF6B ATG101 ATG3 ATL2 ATN1 ATOX1 ATP5F1D ATP5F1E ATP5IF1 ATP5ME ATP5MF ATP5MG ATP5MJ ATP5MK ATP5PD ATP5PF ATP5PO ATP6AP1 ATP6AP2 ATP6V0C ATP6V0D1 ATP6V0E1 ATP6V1B2 ATP6V1E1 ATP6V1F ATP6V1G1 ATPAF1 ATRAID ATRN ATXN7L3B AURKAIP1 AZIN1 B4GALT3 B4GALT5 B4GALT7 B4GAT1 BAD BAG1 BAG6 BAZ1B BBLN BCAP31 BCAS2 BCCIP BCL2L2 BCL7C BDH2 BET1L BFAR BLCAP BLOC1S2 BLOC1S4 BLTP1 BLTP2 BMI1 BMS1 BNIP3L BOD1 BORCS7 BPGM BPNT2 BRAT1 BRD3 BRD4 BRF2 BRI3 BRK1 BRMS1 BSDC1 BSG BTBD1 BTBD2 BTBD6 BTF3 BTF3L4 BTG1 BUB3 BUD13 BUD23 BUD31 BZW1 C11orf68 C11orf98 C14orf119 C19orf53 C1orf174 C22orf39 C5orf15 C6orf120 C6orf47 C6orf62 C6orf89 C9orf78 CAB39 CACTIN CACUL1 CALCOCO1 CALCOCO2 CALR CAMLG CAND1 CAP1 CAPNS1 CAPZA1 CASC3 CBR4 CBX1 CBY1 CCAR2 CCDC12 CCDC124 CCDC22 CCDC47 CCDC50 CCDC85B CCDC9 CCDC97 CCNI CCNK CCNL2 CCT2 CCT4 CCT6A CCZ1 CD2BP2 CD320 CD59 CD63 CD81 CD99 CDC123 CDC16 CDC23 CDC26 CDC27 CDC34 CDC37 CDC37L1 CDC42BPB CDC42SE1 CDC50A CDC5L CDIPT CDK2AP1 CDK2AP2 CDK4 CDKN1B CDS2 CDV3 CEBPZ CEBPZOS CELF1 CENPB CERK CERS2 CFAP36 CFDP1 CFL1 CGGBP1 CHCHD1 CHCHD2 CHD2 CHID1 CHMP2A CHMP2B CHMP3 CHMP4B CHMP5 CHMP6 CHP1 CHTF8 CHTOP CIB1 CIC CIPC CKAP5 CLCN3 CLN5 CLNS1A CLPP CLPTM1L CLPX CLTA CMAS CMPK1 CMTR1 CNBP CNOT11 CNOT7 CNPPD1 COA3 COA4 COA5 COA6 COG3 COG7 COMMD6 COMMD7 COMT COPE COPG1 COPRS COPS4 COPS5 COPZ1 COQ10B COQ4 COQ5 COX15 COX17 COX4I1 COX5B COX6A1 COX6B1 COX7A2L COX7B COX7C COX8A COXFA4 CRADD CREB3 CREBBP CREG1 CRKL CRTC3 CRY2 CSDE1 CSGALNACT2 CSNK1A1 CSNK1D CSNK1G2 CSNK2A1 CSNK2B CSRNP2 CTBP1 CTDSP1 CTDSP2 CTNNB1 CTNNBL1 CTSB CTSD CTSZ CUEDC2 CUL1 CUL3 CUL4B CUL5 CUTA CUTC CYB5R1 CYB5R3 CYC1 CYCS CZIB DAD1 DAG1 DAP DAP3 DARS1 DCAF11 DCAF12 DCAF15 DCAF5 DCTD DCTN2 DCTN3 DCTN4 DCTN6 DCTPP1 DDA1 DDB1 DDRGK1 DDX1 DDX17 DDX18 DDX19A DDX23 DDX27 DDX39A DDX3X DDX47 DDX49 DDX50 DDX51 DEAF1 DEGS1 DEK DENND4B DENND6A DENR DERL1 DESI1 DEXI DGCR6L DHPS DHX15 DHX29 DHX38 DHX40 DIMT1 DKC1 DLST DMAC1 DNAJA1 DNAJA2 DNAJA3 DNAJB11 DNAJB2 DNAJB6 DNAJB9 DNAJC1 DNAJC11 DNAJC13 DNAJC3 DNAJC4 DNAJC5 DNAJC7 DNAJC8 DNAJC9 DNASE2 DNLZ DNPH1 DNTTIP1 DPM1 DPM3 DPP7 DPY30 DRAP1 DRG1 DTD1 DUSP11 DUSP22 DUT DVL1 DVL2 DVL3 DYNC1LI1 DYNC1LI2 DYNLL1 DYNLL2 DYNLRB1 DYNLT1 DYNLT3 E2F4 E4F1 EAPP EBAG9 EBNA1BP2 ECH1 ECPAS ECSIT EDC3 EDF1 EEF1A1 EEF1B2 EEF2 EEFSEC EFCAB14 EGLN2 EID1 EID2 EIF1 EIF1AX EIF1B EIF2AK1 EIF2B1 EIF2B3 EIF2D EIF2S1 EIF2S2 EIF2S3 EIF3A EIF3B EIF3D EIF3E EIF3G EIF3H EIF3I EIF3J EIF3K EIF3M EIF4A3 EIF4B EIF4EBP2 EIF4EBP3 EIF4G2 EIF4H EIF5A EIF5B ELAVL1 ELK1 ELL ELOA ELOB ELOF1 ELOVL1 EMC2 EMC3 EMC4 EMC6 EMC7 EMC8 EMD ENSA ENTPD4 EPM2AIP1 EPN1 EPRS1 ERAL1 ERGIC1 ERH ERI3 ERLEC1 ERP29 ERP44 ERVK3-1 ESD ESYT1 ESYT2 ETF1 ETFB EXOC2 EXOSC10 EXOSC4 EXOSC8 FAF2 FAM168A FAM168B FAM174A FAM20B FAM220A FAM234A FAM32A FAM50A FAM53C FAM8A1 FARSA FAU FBRS FBXL3 FBXL5 FBXO21 FBXO28 FBXO42 FBXW2 FBXW4 FBXW5 FCF1 FDX1 FEM1B FHIP2A FIBP FIS1 FIZ1 FKBP1A FLCN FLOT2 FN3KRP FNBP4 FOXJ2 FRG1 FTSJ3 FUBP1 FUBP3 FURIN FXR2 FZR1 G3BP1 G3BP2 G6PC3 GAA GABARAP GABARAPL2 GADD45GIP1 GALNT1 GALNT11 GAPDH GATAD1 GATAD2B GATD1 GBA2 GBF1 GCN1 GDE1 GDI1 GDI2 GET3 GET4 GFUS GGA2 GHITM GID8 GIGYF1 GINM1 GLE1 GLG1 GLO1 GLRX2 GLRX3 GLRX5 GNAI2 GNB1 GNB2 GNG10 GNL2 GNPAT GNPTG GOLGA2 GOLGA3 GOLGA5 GOLGB1 GOLPH3 GORASP2 GPAA1 GPAT4 GPATCH4 GPI GPKOW GPN2 GPN3 GPX4 GRB2 GRHPR GRINA GRK2 GRPEL1 GSK3A GSPT1 GSS GSTK1 GSTO1 GTF2B GTF2E2 GTF2F1 GTF2F2 GTF3A GTF3C3 GTF3C6 GTPBP1 GUK1 H1-10 H2AJ H2AZ2 H3-3A H3-3B HABP4 HADHA HAGH HAPSTR1 HAT1 HAX1 HCFC1 HDDC2 HDLBP HECTD1 HERPUD1 HERPUD2 HEXIM1 HGS HIGD1A HIGD2A HINT1 HINT2 HINT3 HIPK1 HLA-A HLA-B HLA-C HLA-E HMCES HMGB2 HMGN2 HMGN4 HMGXB3 HNRNPA0 HNRNPA1 HNRNPA2B1 HNRNPA3 HNRNPAB HNRNPC HNRNPD HNRNPDL HNRNPH2 HNRNPH3 HNRNPM HNRNPU HNRNPUL1 HNRNPUL2 HP1BP3 HPF1 HSBP1 HSD17B12 HSF1 HSP90AB1 HSP90B1 HSPA14 HSPA4 HSPA9 HSPE1 HTATSF1 HTT HUWE1 ICMT IDH3B IDH3G IDS IER3IP1 IFNGR1 IFRD1 IGBP1 IGSF8 IK IKZF5 ILF2 ILF3 ILKAP IMP3 INO80 INO80B INPP5K INTS10 INTS12 INTS15 IP6K2 IPO13 IPO5 IPO7 IPO8 IPO9 IQCB1 IQSEC1 IRF2 IRF2BP1 IRF2BPL ISCA1 ISCA2 ISCU ISOC2 ITCH ITM2B ITPK1 IWS1 JAGN1 JAK1 JOSD1 JTB KARS1 KAT8 KBTBD2 KCMF1 KCTD10 KCTD20 KCTD5 KCTD9 KDELR1 KDELR2 KDM1A KDM2A KDM4B KEAP1 KGD4 KHDC4 KHDRBS1 KHNYN KHSRP KIAA0319L KIAA2013 KIF5B KIFBP KLHDC10 KPNA1 KPNA3 KPNA4 KPNA6 KPNB1 KRAS KRCC1 KRTCAP2 KXD1 LAMP1 LAMP2 LAMTOR1 LAMTOR2 LAMTOR4 LAMTOR5 LAPTM4A LARP1 LARP4B LARS1 LASP1 LCMT1 LDB1 LENG1 LENG8 LEPROT LETM1 LMAN1 LMAN2 LMAN2L LMF2 LONP1 LONP2 LPGAT1 LRCH4 LRPAP1 LRPPRC LRRC14 LRRC41 LRRC42 LRRC47 LRRC59 LSG1 LSM1 LSM10 LSM12 LSM14A LSM14B LSM3 LSM4 LTAP1 LTV1 LUC7L3 LY6E LYSET LZTS2 M6PR MACF1 MACROH2A1 MAD2L1BP MAD2L2 MAEA MAF1 MAFK MAGED2 MAGEF1 MAGOH MAGT1 MAML1 MAN1A2 MAP1LC3B MAP2K1 MAP2K2 MAP3K11 MAP3K3 MAP4 MAPK1 MAPK1IP1L MAPK3 MAPK8IP3 MAPKAPK2 MAPRE1 MARCHF5 MARCHF7 MAU2 MAX MAZ MBD1 MBD2 MBD6 MCCC2 MCM3 MCMBP MCRIP1 MCRS1 MCTS1 MDH2 MEA1 MED10 MED11 MED13 MED19 MED21 MED25 MED28 MED29 MED4 MED9 MEPCE METTL26 METTL9 MFAP1 MGRN1 MGST3 MICOS13 MIEF1 MIEN1 MIF MIIP MKRN1 MKRN2 MLEC MLF2 MMADHC MMP24OS MMUT MNAT1 MOAP1 MOB1A MOB3A MORC2 MORF4L2 MPC2 MPHOSPH10 MPHOSPH8 MPRIP MRFAP1 MRFAP1L1 MRGBP MRM3 MRPL12 MRPL14 MRPL15 MRPL16 MRPL17 MRPL18 MRPL20 MRPL21 MRPL22 MRPL23 MRPL24 MRPL28 MRPL3 MRPL32 MRPL33 MRPL34 MRPL36 MRPL37 MRPL38 MRPL39 MRPL41 MRPL44 MRPL46 MRPL47 MRPL49 MRPL51 MRPL53 MRPL54 MRPL57 MRPL58 MRPL9 MRPS10 MRPS14 MRPS16 MRPS17 MRPS18A MRPS2 MRPS24 MRPS25 MRPS26 MRPS28 MRPS30 MRPS34 MRPS5 MRPS6 MRPS7 MRPS9 MRTO4 MSL1 MSL2 MSN MTCH1 MTCH2 MTDH MTFR1L MTOR MTPN MTREX MTX2 MUL1 MUS81 MYCBP2 MYDGF MYG1 MYH9 MYL12A MYL12B MZT2B N4BP1 NACA NACC1 NAP1L1 NAP1L4 NAPA NAPG NARS1 NAT10 NAXE NCBP1 NCBP2 NCBP2AS2 NCLN NCOA5 NDST1 NDUFA1 NDUFA11 NDUFA12 NDUFA2 NDUFA5 NDUFA8 NDUFAB1 NDUFAF2 NDUFAF3 NDUFAF8 NDUFB1 NDUFB10 NDUFB11 NDUFB2 NDUFB3 NDUFB4 NDUFB6 NDUFB7 NDUFB8 NDUFB9 NDUFC2 NDUFS3 NDUFS6 NDUFS8 NEDD8 NELFB NENF NFATC2IP NFIC NFYC NGDN NGRN NHP2 NIFK NINJ1 NMD3 NME2 NMT1 NOAZFP NOB1 NOC2L NOL7 NONO NOP10 NOP14 NOP53 NOP58 NOP9 NOSIP NPC2 NPEPL1 NPEPPS NPIPA1 NPLOC4 NPTN NR1H2 NR2F6 NRBP1 NSA2 NSMCE1 NSMCE4A NSRP1 NT5C2 NTMT1 NUBP1 NUCKS1 NUCLEOLIN NUDC NUDT15 NUDT16L1 NUDT21 NUDT9 NUFIP2 NUMB NUP133 NUP153 NUP58 NUS1 NUTF2 NXF1 OAZ2 ODR4 OGDH OGFR OGT OS9 OSBP OSER1 OST4 OSTC OTUD4 OTUD5 OXSR1 PA2G4 PABIR1 PABPC1 PABPC4 PABPN1 PACS1 PAF1 PAFAH1B1 PAFAH1B2 PAIP2 PANK3 PAPOLA PARK7 PARN PARP1 PATL1 PBDC1 PBRM1 PBX2 PCBD1 PCBP1 PCBP2 PCGF3 PCGF5 PCID2 PCIF1 PCM1 PCMT1 PCMTD2 PCYOX1 PCYT1A PDAP1 PDCD6 PDCD7 PDE6D PDHA1 PDIA3 PDIA6 PDPK1 PDS5A PDZD11 PEA15 PEBP1 PEF1 PELP1 PET117 PEX16 PFDN1 PFDN2 PFDN5 PFKL PFN1 PGAM1 PGAM5 PGLS PGRMC1 PHAF1 PHB1 PHF1 PHF10 PHF12 PHF13 PHF5A PHRF1 PI4K2A PIAS4 PICALM PIGH PIN1 PIN4 PIP4P1 PIP5K1C PITHD1 PLA2G15 PLAA PLCG1 PLD3 PLOD1 PLOD3 PLPBP PMF1 PMM1 PMPCA PMPCB PMVK PNKD PNN PNO1 PNRC2 POFUT1 POLD2 POLE3 POLR1D POLR1E POLR2C POLR2F POLR2I POLR2J POLR2K POLR2L POLR3C POLR3GL POMGNT1 POP7 PPA1 PPDPF PPIA PPIB PPID PPIH PPIL4 PPP1CC PPP1R12C PPP1R14B PPP1R15B PPP1R37 PPP1R7 PPP1R8 PPP2CB PPP2R5A PPP2R5B PPP2R5E PPP5C PPP6C PPP6R1 PPP6R2 PPT1 PPTC7 PRADC1 PRCC PRCP PRDM4 PRDX1 PRDX2 PRDX5 PRDX6 PREB PRELID3B PREP PRKAA1 PRKACA PRKAR2A PRKRA PRMT1 PRPF18 PRPF19 PRPF3 PRPF38A PRPF38B PRPF40A PRPF6 PRPF8 PRPS1 PRPSAP1 PSAP PSMA2 PSMA3 PSMA5 PSMA6 PSMA7 PSMB1 PSMB2 PSMB4 PSMB5 PSMB6 PSMB7 PSMC1 PSMC3 PSMD1 PSMD10 PSMD11 PSMD12 PSMD14 PSMD2 PSMD3 PSMD4 PSMD5 PSMD6 PSMD7 PSME1 PSME2 PSME3 PSME3IP1 PSMG2 PSMG3 PTDSS2 PTEN PTGES2 PTGES3 PTMA PTPN1 PTPN11 PTPN12 PTRH2 PTTG1IP PUF60 PURB PWP1 PWP2 PYCR2 PYURF QRICH1 R3HCC1 R3HDM4 RAB11A RAB11B RAB12 RAB13 RAB14 RAB1A RAB1B RAB2A RAB2B RAB35 RAB3GAP1 RAB4A RAB5A RAB6A RAB7A RAB9A RABAC1 RABGAP1 RABGGTB RABL6 RAC1 RACK1 RAD21 RAD23A RAD23B RAF1 RALA RALBP1 RALY RANBP1 RANBP10 RANBP2 RANBP9 RANGAP1 RAPGEF2 RARS2 RASSF1 RBCK1 RBM14 RBM17 RBM25 RBM42 RBM5 RBM8A RBMX RBMX2 RBPJ RBSN RBX1 RC3H2 RCC2 RCN1 RDH14 REEP5 RELA RER1 RERE RETREG3 REXO1 REXO4 RGP1 RHEB RHOA RHOT2 RIC8A RMDN1 RMND5A RNASEK RNF10 RNF11 RNF113A RNF114 RNF126 RNF13 RNF139 RNF149 RNF168 RNF181 RNF187 RNF19A RNF20 RNF216 RNF44 RNF6 RNF7 RNPS1 ROCK2 ROMO1 RP9 RPA1 RPA2 RPF1 RPIA RPL10 RPL10A RPL11 RPL13 RPL13A RPL14 RPL15 RPL18 RPL18A RPL19 RPL21 RPL22 RPL23 RPL23A RPL24 RPL26 RPL27 RPL27A RPL28 RPL29 RPL30 RPL31 RPL32 RPL34 RPL35 RPL35A RPL36 RPL36A RPL36AL RPL37 RPL37A RPL38 RPL39 RPL4 RPL41 RPL5 RPL7 RPL7A RPL7L1 RPL8 RPL9 RPLP0 RPLP1 RPLP2 RPN1 RPN2 RPRD2 RPS10 RPS11 RPS12 RPS13 RPS14 RPS15A RPS16 RPS19 RPS19BP1 RPS2 RPS20 RPS21 RPS23 RPS24 RPS25 RPS27 RPS27A RPS28 RPS29 RPS3 RPS3A RPS4X RPS5 RPS6 RPS7 RPS8 RPS9 RPSA RRAGA RRAGC RRN3 RRP36 RRP7A RRP9 RSAD1 RSL24D1 RSRC2 RTCB RTF1 RTF2 RTL8A RTL8C RTRAF RUVBL1 RXRB SAFB SAFB2 SAMD1 SAMM50 SAP18 SAR1A SARAF SARNP SART1 SART3 SAV1 SBDS SBF1 SCAF1 SCAMP3 SCAND1 SCYL1 SCYL2 SDCBP SDF4 SDHAF1 SDHAF2 SDHB SDHD SEC13 SEC22C SEC24B SEC31A SEC61B SEC62 SECISBP2L SEL1L SELENOF SELENOH SELENOS SELENOT SELENOW SEM1 SENP2 SENP5 SEPHS1 SEPTIN9 SERBP1 SERF2 SERINC1 SERINC3 SERP1 SET SETD1A SETD1B SETD3 SETD5 SF1 SF3A2 SF3A3 SF3B1 SF3B2 SF3B4 SF3B5 SF3B6 SFPQ SFSWAP SFT2D1 SGF29 SGSM3 SGTA SH2B1 SH3BGRL SH3GL1 SH3GLB1 SHARPIN SHISA5 SIAH2 SIRT2 SKIC3 SKP1 SLC25A11 SLC25A28 SLC25A3 SLC25A38 SLC25A5 SLC25A6 SLC30A5 SLC30A9 SLC35A1 SLC35A4 SLC35E1 SLC38A10 SLC38A2 SLC39A1 SLC39A13 SLC39A6 SLC41A3 SLC4A1AP SLC71A1 SLC71A2 SLIRP SLTM SLU7 SMAD2 SMAP1 SMARCA5 SMARCC1 SMARCD2 SMC1A SMC3 SMDT1 SMIM11 SMIM12 SMIM19 SMIM26 SMU1 SMURF1 SMYD5 SNAP29 SNAPIN SND1 SNRNP35 SNRNP70 SNRPA SNRPB SNRPC SNRPD2 SNRPD3 SNRPE SNRPF SNRPG SNX1 SNX12 SNX17 SNX19 SNX27 SNX3 SNX9 SOD1 SON SOS2 SP1 SP2 SPAG7 SPAG9 SPCS2 SPCS3 SPEN SPG11 SPG7 SPOUT1 SPPL3 SPRYD3 SPTSSA SREBF2 SRM SRP14 SRP19 SRP9 SRPRA SRPRB SRRM1 SRRM2 SRSF1 SRSF10 SRSF2 SRSF3 SRSF4 SRSF6 SRSF9 SS18 SS18L2 SSB SSNA1 SSR2 SSR3 SSR4 SSRP1 SSU72 ST13 STAT3 STAT5B STAU1 STIM1 STIP1 STK11 STK24 STK38 STOML2 STRAP STRN3 STRN4 STT3B STUB1 STX12 STX4 STX5 STX8 STXBP3 SUB1 SUGT1 SUMO1 SUMO2 SUMO3 SUPT4H1 SUPT6H SURF1 SURF2 SURF4 SUSD6 SVBP SYAP1 SYF2 SYNCRIP SYPL1 SYS1 TAB1 TADA2B TADA3 TAF10 TAF11 TAF7 TAF9 TAF9B TALDO1 TAOK1 TAOK2 TAPBP TAPT1 TARDBP TATDN2 TAX1BP1 TAX1BP3 TBC1D10B TBC1D20 TBC1D22B TBCA TBCB TBCD TBK1 TBL1XR1 TCAF1 TCF25 TCP1 TCTA TCTN3 TECPR1 TELO2 TERF2IP TEX261 TFDP1 TFE3 THAP11 THAP12 THAP4 THOC7 THRAP3 TIMM10 TIMM10B TIMM13 TIMM17A TIMM17B TINF2 TLE5 TM2D3 TM9SF3 TMA7 TMBIM4 TMBIM6 TMED1 TMED10 TMED2 TMED4 TMED7 TMED9 TMEM101 TMEM115 TMEM131 TMEM147 TMEM14B TMEM14C TMEM165 TMEM167A TMEM167B TMEM183A TMEM184B TMEM184C TMEM203 TMEM205 TMEM208 TMEM230 TMEM245 TMEM248 TMEM256 TMEM258 TMEM259 TMEM41A TMEM42 TMEM43 TMEM50A TMEM59 TMEM60 TMEM87A TMEM9 TMSB10 TMSB4X TMX2 TMX3 TMX4 TNFAIP1 TNKS TNKS2 TOB2 TOLLIP TOM1L2 TOMM20 TOMM22 TOMM5 TOMM7 TOMM70 TOP1 TOR1A TOR1AIP1 TOR1B TOR3A TPI1 TPM4 TPP1 TPP2 TPR TPRG1L TPT1 TRA2A TRAF7 TRAK2 TRAM1 TRAPPC1 TRAPPC3 TRIAP1 TRIM28 TRIM8 TRIP12 TRIP4 TRIR TRMT112 TSC22D4 TSLIG3A TSN TSNAX TSPAN3 TSPYL1 TSR1 TSR2 TSR3 TTC1 TUBG1 TUSC2 TUT1 TWF2 TXNDC12 TXNDC9 TXNL1 U2AF1 U2AF2 UBA2 UBA52 UBAC1 UBAP2L UBB UBE2A UBE2B UBE2D2 UBE2D3 UBE2F UBE2G1 UBE2G2 UBE2H UBE2I UBE2J1 UBE2K UBE2L3 UBE2M UBE2O UBE2Q1 UBE2R2 UBE2V1 UBE2Z UBE3C UBFD1 UBL3 UBL4A UBL5 UBL7 UBP1 UBQLN1 UBQLN4 UBXN1 UBXN6 UFC1 UFL1 UFM1 ULK1 UNC50 UQCC2 UQCR10 UQCR11 UQCRB UQCRH UQCRQ URM1 UROD USB1 USE1 USF2 USP11 USP12 USP14 USP34 USP39 USP4 USP48 USP7 USP9X USPL1 UTP18 UTP3 VAMP2 VAMP3 VAMP5 VAPA VAT1 VBP1 VCP VDAC1 VDAC3 VEGFB VEZF1 VKORC1 VMA21 VPS16 VPS25 VPS26A VPS26B VPS26C VPS29 VPS36 VPS37B VPS37C VPS39 VPS51 VPS54 VTI1B WAC WASHC3 WASL WBP11 WBP2 WBP4 WDFY1 WDR13 WDR45B WDR46 WDR55 WDR59 WDR6 WDR75 WDR82 WDR83OS WHAMM WIPI2 WNK1 WRNIP1 WSB1 WSB2 WTAP XPC XPOT XRCC5 XTBD1 YARS1 YBX1 YIF1A YIPF3 YIPF6 YKT6 YME1L1 YPEL5 YTHDC1 YTHDF1 YWHAB YWHAE YWHAG YWHAQ YY1 ZBED5 ZBTB17 ZBTB18 ZBTB38 ZBTB7A ZC3H11A ZC3H15 ZC3H18 ZC3H3 ZCCHC17 ZCRB1 ZDHHC6 ZDHHC7 ZER1 ZFP91 ZFPL1 ZFYVE21 ZKSCAN1 ZMAT2 ZMIZ1 ZMPSTE24 ZMYND19 ZNF146 ZNF22 ZNF251 ZNF276 ZNF32 ZNF395 ZNF593 ZNF622 ZNF672 ZNF706 ZNF768 ZNF777 ZNF865 ZNHIT1 ZNRD2 ZRANB1 ZRANB2 ZRSR2 ZYG11B ZYX
Column: 41467_2025_62981_MOESM4_ESM.xlsx-Suppl_Fig_4f-Unnamed_1; 41467_2025_62981_MOESM4_ESM.xlsx-Suppl_Fig_4f-Unnamed_2

Genes (2021): AAMP AAR2 AARS1 AARSD1 AASDHPPT ABCB10 ABCE1 ABCF2 ABHD12 ABHD17A ABHD4 ABITRAM ACAD9 ACBD3 ACBD6 ACOX1 ACP1 ACTG1 ACTN4 ACTR1A ACTR1B ACTR2 ACTR3 ADD1 ADH5 ADI1 ADIPOR1 ADIPOR2 ADO ADRM1 ADSS2 AFF4 AFG3L2 AGFG1 AGGF1 AGPAT1 AGPAT3 AHCY AHCYL1 AHSA1 AIDA AIP AK2 AK3 AKAP10 AKIRIN1 AKIRIN2 AKR7A2 AKT1 AKT2 ALDH9A1 ALKBH5 ALKBH7 AMFR ANAPC11 ANAPC13 ANAPC2 ANKFY1 ANKLE2 ANKRD10 ANKRD40 ANKRD52 ANKS1A ANP32B ANXA11 AP1G1 AP2A1 AP2A2 AP2M1 AP2S1 AP3M1 AP3S2 APEH APH1A API5 APPL1 APRT ARAF ARCN1 ARF1 ARF3 ARF4 ARF5 ARFGAP2 ARFGAP3 ARFGEF2 ARHGAP1 ARHGAP35 ARHGDIA ARID1A ARIH2 ARL1 ARL14EP ARL2 ARL2BP ARL5A ARL6IP1 ARL6IP5 ARL8A ARL8B ARLN ARMC1 ARNT ARPC1A ARPC2 ARPC3 ARPP19 ASH1L ASNSD1 ASPSCR1 ASXL1 ATE1 ATF4 ATF6 ATF6B ATG101 ATG3 ATL2 ATN1 ATOX1 ATP5F1D ATP5F1E ATP5IF1 ATP5ME ATP5MF ATP5MG ATP5MJ ATP5MK ATP5PD ATP5PF ATP5PO ATP6AP1 ATP6AP2 ATP6V0C ATP6V0D1 ATP6V0E1 ATP6V1B2 ATP6V1E1 ATP6V1F ATP6V1G1 ATPAF1 ATRAID ATRN ATXN7L3B AURKAIP1 AZIN1 B4GALT3 B4GALT5 B4GALT7 B4GAT1 BAD BAG1 BAG6 BAZ1B BBLN BCAP31 BCAS2 BCCIP BCL2L2 BCL7C BDH2 BET1L BFAR BLCAP BLOC1S2 BLOC1S4 BLTP1 BLTP2 BMI1 BMS1 BNIP3L BOD1 BORCS7 BPGM BPNT2 BRAT1 BRD3 BRD4 BRF2 BRI3 BRK1 BRMS1 BSDC1 BSG BTBD1 BTBD2 BTBD6 BTF3 BTF3L4 BTG1 BUB3 BUD13 BUD23 BUD31 BZW1 C11orf68 C11orf98 C14orf119 C19orf53 C1orf174 C22orf39 C5orf15 C6orf120 C6orf47 C6orf62 C6orf89 C9orf78 CAB39 CACTIN CACUL1 CALCOCO1 CALCOCO2 CALR CAMLG CAND1 CAP1 CAPNS1 CAPZA1 CASC3 CBR4 CBX1 CBY1 CCAR2 CCDC12 CCDC124 CCDC22 CCDC47 CCDC50 CCDC85B CCDC9 CCDC97 CCNI CCNK CCNL2 CCT2 CCT4 CCT6A CCZ1 CD2BP2 CD320 CD59 CD63 CD81 CD99 CDC123 CDC16 CDC23 CDC26 CDC27 CDC34 CDC37 CDC37L1 CDC42BPB CDC42SE1 CDC50A CDC5L CDIPT CDK2AP1 CDK2AP2 CDK4 CDKN1B CDS2 CDV3 CEBPZ CEBPZOS CELF1 CENPB CERK CERS2 CFAP36 CFDP1 CFL1 CGGBP1 CHCHD1 CHCHD2 CHD2 CHID1 CHMP2A CHMP2B CHMP3 CHMP4B CHMP5 CHMP6 CHP1 CHTF8 CHTOP CIB1 CIC CIPC CKAP5 CLCN3 CLN5 CLNS1A CLPP CLPTM1L CLPX CLTA CMAS CMPK1 CMTR1 CNBP CNOT11 CNOT7 CNPPD1 COA3 COA4 COA5 COA6 COG3 COG7 COMMD6 COMMD7 COMT COPE COPG1 COPRS COPS4 COPS5 COPZ1 COQ10B COQ4 COQ5 COX15 COX17 COX4I1 COX5B COX6A1 COX6B1 COX7A2L COX7B COX7C COX8A COXFA4 CRADD CREB3 CREBBP CREG1 CRKL CRTC3 CRY2 CSDE1 CSGALNACT2 CSNK1A1 CSNK1D CSNK1G2 CSNK2A1 CSNK2B CSRNP2 CTBP1 CTDSP1 CTDSP2 CTNNB1 CTNNBL1 CTSB CTSD CTSZ CUEDC2 CUL1 CUL3 CUL4B CUL5 CUTA CUTC CYB5R1 CYB5R3 CYC1 CYCS CZIB DAD1 DAG1 DAP DAP3 DARS1 DCAF11 DCAF12 DCAF15 DCAF5 DCTD DCTN2 DCTN3 DCTN4 DCTN6 DCTPP1 DDA1 DDB1 DDRGK1 DDX1 DDX17 DDX18 DDX19A DDX23 DDX27 DDX39A DDX3X DDX47 DDX49 DDX50 DDX51 DEAF1 DEGS1 DEK DENND4B DENND6A DENR DERL1 DESI1 DEXI DGCR6L DHPS DHX15 DHX29 DHX38 DHX40 DIMT1 DKC1 DLST DMAC1 DNAJA1 DNAJA2 DNAJA3 DNAJB11 DNAJB2 DNAJB6 DNAJB9 DNAJC1 DNAJC11 DNAJC13 DNAJC3 DNAJC4 DNAJC5 DNAJC7 DNAJC8 DNAJC9 DNASE2 DNLZ DNPH1 DNTTIP1 DPM1 DPM3 DPP7 DPY30 DRAP1 DRG1 DTD1 DUSP11 DUSP22 DUT DVL1 DVL2 DVL3 DYNC1LI1 DYNC1LI2 DYNLL1 DYNLL2 DYNLRB1 DYNLT1 DYNLT3 E2F4 E4F1 EAPP EBAG9 EBNA1BP2 ECH1 ECPAS ECSIT EDC3 EDF1 EEF1A1 EEF1B2 EEF2 EEFSEC EFCAB14 EGLN2 EID1 EID2 EIF1 EIF1AX EIF1B EIF2AK1 EIF2B1 EIF2B3 EIF2D EIF2S1 EIF2S2 EIF2S3 EIF3A EIF3B EIF3D EIF3E EIF3G EIF3H EIF3I EIF3J EIF3K EIF3M EIF4A3 EIF4B EIF4EBP2 EIF4EBP3 EIF4G2 EIF4H EIF5A EIF5B ELAVL1 ELK1 ELL ELOA ELOB ELOF1 ELOVL1 EMC2 EMC3 EMC4 EMC6 EMC7 EMC8 EMD ENSA ENTPD4 EPM2AIP1 EPN1 EPRS1 ERAL1 ERGIC1 ERH ERI3 ERLEC1 ERP29 ERP44 ERVK3-1 ESD ESYT1 ESYT2 ETF1 ETFB EXOC2 EXOSC10 EXOSC4 EXOSC8 FAF2 FAM168A FAM168B FAM174A FAM20B FAM220A FAM234A FAM32A FAM50A FAM53C FAM8A1 FARSA FAU FBRS FBXL3 FBXL5 FBXO21 FBXO28 FBXO42 FBXW2 FBXW4 FBXW5 FCF1 FDX1 FEM1B FHIP2A FIBP FIS1 FIZ1 FKBP1A FLCN FLOT2 FN3KRP FNBP4 FOXJ2 FRG1 FTSJ3 FUBP1 FUBP3 FURIN FXR2 FZR1 G3BP1 G3BP2 G6PC3 GAA GABARAP GABARAPL2 GADD45GIP1 GALNT1 GALNT11 GAPDH GATAD1 GATAD2B GATD1 GBA2 GBF1 GCN1 GDE1 GDI1 GDI2 GET3 GET4 GFUS GGA2 GHITM GID8 GIGYF1 GINM1 GLE1 GLG1 GLO1 GLRX2 GLRX3 GLRX5 GNAI2 GNB1 GNB2 GNG10 GNL2 GNPAT GNPTG GOLGA2 GOLGA3 GOLGA5 GOLGB1 GOLPH3 GORASP2 GPAA1 GPAT4 GPATCH4 GPI GPKOW GPN2 GPN3 GPX4 GRB2 GRHPR GRINA GRK2 GRPEL1 GSK3A GSPT1 GSS GSTK1 GSTO1 GTF2B GTF2E2 GTF2F1 GTF2F2 GTF3A GTF3C3 GTF3C6 GTPBP1 GUK1 H1-10 H2AJ H2AZ2 H3-3A H3-3B HABP4 HADHA HAGH HAPSTR1 HAT1 HAX1 HCFC1 HDDC2 HDLBP HECTD1 HERPUD1 HERPUD2 HEXIM1 HGS HIGD1A HIGD2A HINT1 HINT2 HINT3 HIPK1 HLA-A HLA-B HLA-C HLA-E HMCES HMGB2 HMGN2 HMGN4 HMGXB3 HNRNPA0 HNRNPA1 HNRNPA2B1 HNRNPA3 HNRNPAB HNRNPC HNRNPD HNRNPDL HNRNPH2 HNRNPH3 HNRNPM HNRNPU HNRNPUL1 HNRNPUL2 HP1BP3 HPF1 HSBP1 HSD17B12 HSF1 HSP90AB1 HSP90B1 HSPA14 HSPA4 HSPA9 HSPE1 HTATSF1 HTT HUWE1 ICMT IDH3B IDH3G IDS IER3IP1 IFNGR1 IFRD1 IGBP1 IGSF8 IK IKZF5 ILF2 ILF3 ILKAP IMP3 INO80 INO80B INPP5K INTS10 INTS12 INTS15 IP6K2 IPO13 IPO5 IPO7 IPO8 IPO9 IQCB1 IQSEC1 IRF2 IRF2BP1 IRF2BPL ISCA1 ISCA2 ISCU ISOC2 ITCH ITM2B ITPK1 IWS1 JAGN1 JAK1 JOSD1 JTB KARS1 KAT8 KBTBD2 KCMF1 KCTD10 KCTD20 KCTD5 KCTD9 KDELR1 KDELR2 KDM1A KDM2A KDM4B KEAP1 KGD4 KHDC4 KHDRBS1 KHNYN KHSRP KIAA0319L KIAA2013 KIF5B KIFBP KLHDC10 KPNA1 KPNA3 KPNA4 KPNA6 KPNB1 KRAS KRCC1 KRTCAP2 KXD1 LAMP1 LAMP2 LAMTOR1 LAMTOR2 LAMTOR4 LAMTOR5 LAPTM4A LARP1 LARP4B LARS1 LASP1 LCMT1 LDB1 LENG1 LENG8 LEPROT LETM1 LMAN1 LMAN2 LMAN2L LMF2 LONP1 LONP2 LPGAT1 LRCH4 LRPAP1 LRPPRC LRRC14 LRRC41 LRRC42 LRRC47 LRRC59 LSG1 LSM1 LSM10 LSM12 LSM14A LSM14B LSM3 LSM4 LTAP1 LTV1 LUC7L3 LY6E LYSET LZTS2 M6PR MACF1 MACROH2A1 MAD2L1BP MAD2L2 MAEA MAF1 MAFK MAGED2 MAGEF1 MAGOH MAGT1 MAML1 MAN1A2 MAP1LC3B MAP2K1 MAP2K2 MAP3K11 MAP3K3 MAP4 MAPK1 MAPK1IP1L MAPK3 MAPK8IP3 MAPKAPK2 MAPRE1 MARCHF5 MARCHF7 MAU2 MAX MAZ MBD1 MBD2 MBD6 MCCC2 MCM3 MCMBP MCRIP1 MCRS1 MCTS1 MDH2 MEA1 MED10 MED11 MED13 MED19 MED21 MED25 MED28 MED29 MED4 MED9 MEPCE METTL26 METTL9 MFAP1 MGRN1 MGST3 MICOS13 MIEF1 MIEN1 MIF MIIP MKRN1 MKRN2 MLEC MLF2 MMADHC MMP24OS MMUT MNAT1 MOAP1 MOB1A MOB3A MORC2 MORF4L2 MPC2 MPHOSPH10 MPHOSPH8 MPRIP MRFAP1 MRFAP1L1 MRGBP MRM3 MRPL12 MRPL14 MRPL15 MRPL16 MRPL17 MRPL18 MRPL20 MRPL21 MRPL22 MRPL23 MRPL24 MRPL28 MRPL3 MRPL32 MRPL33 MRPL34 MRPL36 MRPL37 MRPL38 MRPL39 MRPL41 MRPL44 MRPL46 MRPL47 MRPL49 MRPL51 MRPL53 MRPL54 MRPL57 MRPL58 MRPL9 MRPS10 MRPS14 MRPS16 MRPS17 MRPS18A MRPS2 MRPS24 MRPS25 MRPS26 MRPS28 MRPS30 MRPS34 MRPS5 MRPS6 MRPS7 MRPS9 MRTO4 MSL1 MSL2 MSN MTCH1 MTCH2 MTDH MTFR1L MTOR MTPN MTREX MTX2 MUL1 MUS81 MYCBP2 MYDGF MYG1 MYH9 MYL12A MYL12B MZT2B N4BP1 NACA NACC1 NAP1L1 NAP1L4 NAPA NAPG NARS1 NAT10 NAXE NCBP1 NCBP2 NCBP2AS2 NCLN NCOA5 NDST1 NDUFA1 NDUFA11 NDUFA12 NDUFA2 NDUFA5 NDUFA8 NDUFAB1 NDUFAF2 NDUFAF3 NDUFAF8 NDUFB1 NDUFB10 NDUFB11 NDUFB2 NDUFB3 NDUFB4 NDUFB6 NDUFB7 NDUFB8 NDUFB9 NDUFC2 NDUFS3 NDUFS6 NDUFS8 NEDD8 NELFB NENF NFATC2IP NFIC NFYC NGDN NGRN NHP2 NIFK NINJ1 NMD3 NME2 NMT1 NOAZFP NOB1 NOC2L NOL7 NONO NOP10 NOP14 NOP53 NOP58 NOP9 NOSIP NPC2 NPEPPS NPIPA1 NPLOC4 NPTN NR1H2 NR2F6 NRBP1 NSA2 NSMCE1 NSMCE4A NSRP1 NT5C2 NTMT1 NUBP1 NUCKS1 NUCLEOLIN NUDC NUDT15 NUDT16L1 NUDT21 NUDT9 NUFIP2 NUMB NUP133 NUP153 NUP58 NUS1 NUTF2 NXF1 OAZ2 ODR4 OGDH OGFR OGT OS9 OSBP OSER1 OST4 OSTC OTUD4 OTUD5 OXSR1 PA2G4 PABIR1 PABPC1 PABPC4 PABPN1 PACS1 PAF1 PAFAH1B1 PAFAH1B2 PAIP2 PANK3 PAPOLA PARK7 PARN PARP1 PATL1 PBDC1 PBRM1 PBX2 PCBD1 PCBP1 PCBP2 PCGF3 PCGF5 PCID2 PCIF1 PCM1 PCMT1 PCMTD2 PCYOX1 PCYT1A PDAP1 PDCD6 PDCD7 PDE6D PDHA1 PDIA3 PDIA6 PDPK1 PDS5A PDZD11 PEA15 PEBP1 PEF1 PELP1 PET117 PEX16 PFDN1 PFDN2 PFDN5 PFKL PFN1 PGAM1 PGAM5 PGLS PGRMC1 PHAF1 PHB1 PHF1 PHF10 PHF12 PHF13 PHF5A PHRF1 PI4K2A PIAS4 PICALM PIGH PIN1 PIN4 PIP4P1 PIP5K1C PITHD1 PLA2G15 PLAA PLCG1 PLD3 PLOD1 PLOD3 PLPBP PMF1 PMM1 PMPCA PMPCB PMVK PNKD PNN PNO1 PNRC2 POFUT1 POLD2 POLE3 POLR1D POLR1E POLR2C POLR2F POLR2I POLR2J POLR2K POLR2L POLR3C POLR3GL POMGNT1 POP7 PPA1 PPDPF PPIA PPIB PPID PPIH PPIL4 PPP1CC PPP1R12C PPP1R14B PPP1R15B PPP1R37 PPP1R7 PPP1R8 PPP2CB PPP2R5A PPP2R5B PPP2R5E PPP5C PPP6C PPP6R1 PPP6R2 PPT1 PPTC7 PRADC1 PRCC PRCP PRDM4 PRDX1 PRDX2 PRDX5 PRDX6 PREB PRELID3B PREP PRKAA1 PRKACA PRKAR2A PRKRA PRMT1 PRPF18 PRPF19 PRPF3 PRPF38A PRPF38B PRPF40A PRPF6 PRPF8 PRPS1 PRPSAP1 PSAP PSMA2 PSMA3 PSMA5 PSMA6 PSMA7 PSMB1 PSMB2 PSMB4 PSMB5 PSMB6 PSMB7 PSMC1 PSMC3 PSMD1 PSMD10 PSMD11 PSMD12 PSMD14 PSMD2 PSMD3 PSMD4 PSMD5 PSMD6 PSMD7 PSME1 PSME2 PSME3 PSME3IP1 PSMG2 PSMG3 PTDSS2 PTEN PTGES2 PTGES3 PTMA PTPN1 PTPN11 PTPN12 PTRH2 PTTG1IP PUF60 PURB PWP1 PWP2 PYCR2 PYURF QRICH1 R3HCC1 R3HDM4 RAB11A RAB11B RAB12 RAB13 RAB14 RAB1A RAB1B RAB2A RAB2B RAB35 RAB3GAP1 RAB4A RAB5A RAB6A RAB7A RAB9A RABAC1 RABGAP1 RABGGTB RABL6 RAC1 RACK1 RAD21 RAD23A RAD23B RAF1 RALA RALBP1 RALY RANBP1 RANBP10 RANBP2 RANBP9 RANGAP1 RAPGEF2 RARS2 RASSF1 RBCK1 RBM14 RBM17 RBM25 RBM42 RBM5 RBM8A RBMX RBMX2 RBPJ RBSN RBX1 RC3H2 RCC2 RCN1 RDH14 REEP5 RELA RER1 RERE RETREG3 REXO1 REXO4 RGP1 RHEB RHOA RHOT2 RIC8A RMDN1 RMND5A RNASEK RNF10 RNF11 RNF113A RNF114 RNF126 RNF13 RNF139 RNF149 RNF168 RNF181 RNF187 RNF19A RNF20 RNF216 RNF44 RNF6 RNF7 RNPS1 ROCK2 ROMO1 RP9 RPA1 RPA2 RPF1 RPIA RPL10 RPL10A RPL11 RPL13 RPL13A RPL14 RPL15 RPL18 RPL18A RPL19 RPL21 RPL22 RPL23 RPL23A RPL24 RPL26 RPL27 RPL27A RPL28 RPL29 RPL30 RPL31 RPL32 RPL34 RPL35 RPL35A RPL36 RPL36A RPL36AL RPL37 RPL37A RPL38 RPL39 RPL4 RPL41 RPL5 RPL7 RPL7A RPL7L1 RPL8 RPL9 RPLP0 RPLP1 RPLP2 RPN1 RPN2 RPRD2 RPS10 RPS11 RPS12 RPS13 RPS14 RPS15A RPS16 RPS19 RPS19BP1 RPS2 RPS20 RPS21 RPS23 RPS24 RPS25 RPS27 RPS27A RPS28 RPS29 RPS3 RPS3A RPS4X RPS5 RPS6 RPS7 RPS8 RPS9 RPSA RRAGA RRAGC RRN3 RRP36 RRP7A RRP9 RSAD1 RSL24D1 RSRC2 RTCB RTF1 RTF2 RTL8A RTL8C RTRAF RUVBL1 RXRB SAFB SAFB2 SAMD1 SAMM50 SAP18 SAR1A SARAF SARNP SARS1 SART1 SART3 SAV1 SBDS SBF1 SCAF1 SCAMP3 SCAND1 SCYL1 SCYL2 SDCBP SDF4 SDHAF1 SDHAF2 SDHB SDHD SEC13 SEC22C SEC24B SEC31A SEC61B SEC62 SECISBP2L SEL1L SELENOF SELENOH SELENOS SELENOT SELENOW SEM1 SENP2 SENP5 SEPHS1 SEPTIN9 SERBP1 SERF2 SERINC1 SERINC3 SERP1 SET SETD1A SETD1B SETD3 SETD5 SF1 SF3A2 SF3A3 SF3B1 SF3B2 SF3B4 SF3B5 SF3B6 SFPQ SFSWAP SFT2D1 SGF29 SGSM3 SGTA SH2B1 SH3BGRL SH3GL1 SH3GLB1 SHARPIN SHISA5 SIAH2 SIRT2 SKIC3 SKP1 SLC25A11 SLC25A28 SLC25A3 SLC25A38 SLC25A5 SLC25A6 SLC30A5 SLC30A9 SLC35A1 SLC35A4 SLC35E1 SLC38A10 SLC38A2 SLC39A1 SLC39A13 SLC39A6 SLC41A3 SLC4A1AP SLC71A1 SLC71A2 SLIRP SLTM SLU7 SMAD2 SMAP1 SMARCA5 SMARCC1 SMARCD2 SMC1A SMC3 SMDT1 SMIM11 SMIM12 SMIM19 SMIM26 SMU1 SMURF1 SMYD5 SNAP29 SNAPIN SND1 SNRNP35 SNRNP70 SNRPA SNRPB SNRPC SNRPD2 SNRPD3 SNRPE SNRPF SNRPG SNX1 SNX12 SNX17 SNX19 SNX27 SNX3 SNX9 SOD1 SON SOS2 SP1 SP2 SPAG7 SPAG9 SPCS2 SPCS3 SPEN SPG11 SPG7 SPOUT1 SPPL3 SPRYD3 SPTSSA SREBF2 SRM SRP14 SRP19 SRP9 SRPRA SRPRB SRRM1 SRRM2 SRSF1 SRSF10 SRSF2 SRSF3 SRSF4 SRSF6 SRSF9 SS18 SS18L2 SSB SSNA1 SSR2 SSR3 SSR4 SSRP1 SSU72 ST13 STAT3 STAT5B STAU1 STIM1 STIP1 STK11 STK24 STK38 STOML2 STRAP STRN3 STRN4 STT3B STUB1 STX12 STX4 STX5 STX8 STXBP3 SUB1 SUGT1 SUMO1 SUMO2 SUMO3 SUPT4H1 SUPT6H SURF1 SURF2 SURF4 SUSD6 SVBP SYAP1 SYF2 SYNCRIP SYPL1 SYS1 TAB1 TADA2B TADA3 TAF10 TAF11 TAF7 TAF9 TAF9B TALDO1 TAOK1 TAOK2 TAPBP TAPT1 TARDBP TATDN2 TAX1BP1 TAX1BP3 TBC1D10B TBC1D20 TBC1D22B TBCA TBCB TBCD TBK1 TBL1XR1 TCAF1 TCF25 TCP1 TCTA TCTN3 TECPR1 TELO2 TERF2IP TEX261 TFDP1 TFE3 THAP11 THAP12 THAP4 THOC7 THRAP3 TIMM10 TIMM10B TIMM13 TIMM17A TIMM17B TINF2 TLE5 TM2D3 TM9SF3 TMA7 TMBIM4 TMBIM6 TMED1 TMED10 TMED2 TMED4 TMED7 TMED9 TMEM101 TMEM115 TMEM131 TMEM147 TMEM14B TMEM14C TMEM165 TMEM167A TMEM167B TMEM183A TMEM184B TMEM184C TMEM203 TMEM205 TMEM208 TMEM230 TMEM245 TMEM248 TMEM256 TMEM258 TMEM259 TMEM41A TMEM42 TMEM43 TMEM50A TMEM59 TMEM60 TMEM87A TMEM9 TMSB10 TMSB4X TMX2 TMX3 TMX4 TNFAIP1 TNKS TNKS2 TOB2 TOLLIP TOM1L2 TOMM20 TOMM22 TOMM5 TOMM7 TOMM70 TOP1 TOR1A TOR1AIP1 TOR1B TOR3A TPI1 TPM4 TPP1 TPP2 TPR TPRG1L TPT1 TRA2A TRAF7 TRAK2 TRAM1 TRAPPC1 TRAPPC3 TRIAP1 TRIM28 TRIM8 TRIP12 TRIP4 TRIR TRMT112 TSC22D4 TSLIG3A TSN TSNAX TSPAN3 TSPYL1 TSR1 TSR2 TSR3 TTC1 TUBG1 TUSC2 TUT1 TWF2 TXNDC12 TXNDC9 TXNL1 U2AF1 U2AF2 UBA2 UBA52 UBAC1 UBAP2L UBB UBE2A UBE2B UBE2D2 UBE2D3 UBE2F UBE2G1 UBE2G2 UBE2H UBE2I UBE2J1 UBE2K UBE2L3 UBE2M UBE2O UBE2Q1 UBE2R2 UBE2V1 UBE2Z UBE3C UBFD1 UBL3 UBL4A UBL5 UBL7 UBP1 UBQLN1 UBQLN4 UBXN1 UBXN6 UFC1 UFL1 UFM1 ULK1 UNC50 UQCC2 UQCR10 UQCR11 UQCRB UQCRH UQCRQ URM1 UROD USB1 USE1 USF2 USP11 USP12 USP14 USP34 USP39 USP4 USP48 USP7 USP9X USPL1 UTP18 UTP3 VAMP2 VAMP3 VAMP5 VAPA VAT1 VBP1 VCP VDAC1 VDAC3 VEGFB VEZF1 VKORC1 VMA21 VPS16 VPS25 VPS26A VPS26B VPS26C VPS29 VPS36 VPS37B VPS37C VPS39 VPS51 VPS54 VTI1B WAC WASHC3 WASL WBP11 WBP2 WBP4 WDFY1 WDR13 WDR45B WDR46 WDR55 WDR59 WDR6 WDR75 WDR82 WDR83OS WHAMM WIPI2 WNK1 WRNIP1 WSB1 WSB2 WTAP XPC XPOT XRCC5 XTBD1 YARS1 YBX1 YIF1A YIPF3 YIPF6 YKT6 YME1L1 YPEL5 YTHDC1 YTHDF1 YWHAB YWHAE YWHAG YWHAQ YY1 ZBED5 ZBTB17 ZBTB18 ZBTB38 ZBTB7A ZC3H11A ZC3H15 ZC3H18 ZC3H3 ZCCHC17 ZCRB1 ZDHHC6 ZDHHC7 ZER1 ZFP91 ZFPL1 ZFYVE21 ZKSCAN1 ZMAT2 ZMIZ1 ZMPSTE24 ZMYND19 ZNF146 ZNF22 ZNF251 ZNF276 ZNF32 ZNF395 ZNF593 ZNF622 ZNF672 ZNF706 ZNF768 ZNF777 ZNF865 ZNHIT1 ZNRD2 ZRANB1 ZRANB2 ZRSR2 ZYG11B ZYX
Column: 41467_2025_62981_MOESM4_ESM.xlsx-Suppl_Fig_4f-Unnamed_3

Paper: PMC12373798 (part 2 of 2)
